Gene lists read by software from the paper's tables and supplementary files (Rummagene). Names were converted to human gene symbols, whatever the organism studied; row order is not kept.

Genes (5): AKT1 ATM ATR MDM2 WEE1
Column: v1.xml-Table_1-Drug_target

Paper: PMC6450773
